Source: Rummagene, which extracts columns of genes from supplementary tables. Genes are given as human symbols even where the study used another organism, and not in the table's order.

Genes (486): RPLP0, VPS29, PELO, EPS15L1, SRP9, EIF5A, TRIM38, CBLN4, EIF4A1, EIF3E, DSP, RPA3, SRP14, CCT6B, HNRNPD, CAD, FOXO3, DHX36, HNRNPA2B1, NCAPG, RPL22L1, HNRNPDL, DDX39B, GIT1, SKIC2, TRMT1, PRRC2C, EIF4E, RPL7, RPS6, CLTC, ADD2, DNAJB2, CDC37, RAB14, DDX17, PRELP, TUBB3, DBR1, EIF4G2, MIB1, TOLLIP, HBA1, NCAPH, PSMD6, LDHB, FXR1, MPLKIP, ABRAXAS2, EIF3B, METAP2, NAP1L1, EIF2B4, RPS8, HNRNPU, EIF2S1, RPS4X, PDCD6, RPSA, ALDH16A1, DCAF11, RPL18, IFIH1, EIF2D, CAPZA2, DHX29, HNRNPH3, CCT2, SRP19, CCT3, RPA1, NAA10, PDCD2L, ILF3, EIF2S3, GIGYF2, TARBP2, CCT5, HNRNPL, RPS7, ACTB, TCP1, CPEB4, FMR1, ATXN2L, RAB15, ALDOA, HNRNPAB, CUTA, DDX20, IFRD2, XRCC5, ABCF1, VCPIP1, ALB, EIF2A, RPL26L1, EIF3M, MTSS1, BMP2K, BTF3L4, HBS1L, PTBP3, VPS26B, CELF1, TF, ATIC, EIF2B1, CAT, ADD1, CDV3, RUVBL1, SF3B4, MICAL3, HARS1, AP2A1, EIF2S2, GEMIN6, DIS3, NFIA, RPS25, HSPA14, RAB6A, RUVBL2, BLVRB, DCAF8, PDCD4, TKT, CTTN, EIF2B3, YWHAQ, RPL12, LARP4B, EIF4B, RBM8A, OTUD6B, PRKAR2A, CCT6A, SND1, YWHAH, RPS24, FUBP3, EXOC4, TPT1, DICER1, CASC3, ATP6V0A1, DHX15, TUBB, VPS35, TIA1, CARS1, RTCB, ATG13, BPGM, DXO, PFKP, USP19, EIF3I, RPS17, YTHDF2, LGALS9, LAMB1, RPLP1, LYZ, KARS1, EIF3D, ABCE1, RPS21, JUP, AP3B1, MITD1, KRT71, GRWD1, SLFN14, G3BP2, ELAVL1, PABPC4, NMI, ATP6V1G2, PRPS1, EIF2B2, RPL32, RPL35A, PKP1, CLINT1, SRP68, RPL13, YBX3, PSMA8, LARP1, AQP1, EIF5B, VARS1, BTF3, VCP, SNRPD2, LCN2, TOM1, GTPBP2, RPS26, WARS1, CLTA, EIF4G1, CA2, DDX1, HSPA2, YWHAZ, PRRC2A, RPL27A, RRBP1, ULK1, LTF, RPS12, HNRNPR, VCL, RACK1, GTPBP1, FKBP15, R3HCC1, DARS1, KPNA4, RB1CC1, RPL35, NFATC2, DUT, RBM4, ASAP1, UBR4, RBM3, HUWE1, ACIN1, PARP12, TLN1, RPS10, RPL22, HNRNPC, RPLP2, ANK1, MYL6, DSG1, CLTB, CCT8, DRG1, RPL15, EPRS1, USP9X, C11orf68, TAF15, STMN1, OAS3, ALAD, GLUL, RPL29, PA2G4, CA1, METAP1, ANKRD17, AKAP13, ASCC2, CNOT9, MAP3K20, PURB, ATP6V1B2, ACLY, TBCE, TRIM10, GAPDH, RPS15A, NAA50, RPS27, RBMS1, HMBS, BRAP, ZC3HAV1, AAK1, TRMT1L, SKIC8, NAA30, RPL31, EIF3C, RPL37, ZC3H7A, EIF3K, RAB10, HNRNPUL1, CLASP2, PBDC1, RPS3, SFN, HSPD1, UBAP2, EIF3A, HNRNPF, GSPT1, EIF4G3, USP15, TXLNA, NCBP1, CAP2, PSMA1, SERBP1, MBNL1, NUCLEOLIN, YWHAB, STIP1, STMN2, HSPG2, MAGOH, HSPA5, DYNLL2, PPP1R21, RPS13, GEMIN2, BAG2, PWP1, AP2B1, RPS9, PLEKHF2, GSTO1, EIF3H, DNAJA2, PCBP2, EPS15, RPL11, ARHGEF12, FARSB, STRAP, RPS11, EIF4H, CDC42, FBN1, CBR3, DDX3X, LARP1B, MSN, CCT7, DNAJA1, PCBP1, EDC4, EEF1G, AGFG1, S100A8, CNOT3, TNRC6B, MAPRE1, PRDX3, RPL5, EIF2B5, ALOX15, EEF1A1, SKIC3, PSMD9, PPID, RPS3A, EFTUD2, DIS3L2, FOCAD, PACSIN2, PSMA3, GAPVD1, PSMB1, PPIL4, STAU1, RPL26, RPL10, PFKM, TJP1, EIF5, MAP4, KIF2C, CKM, EEF1B2, PHGDH, IPO5, IFIT3, ARL8B, PYM1, SHFL, FXR2, EPB41, NLE1, RNF113A, ITSN1, YWHAG, RDX, HNRNPH1, CNPY4, ACSL1, CAPRIN1, G6PD, USP10, EMILIN1, FN1, TSN, RPL4, RPL10A, COPS3, PTBP2, PLEKHF1, SYNJ1, CNOT1, DHX30, NCBP2, UNK, REPS1, OGT, DNAJA4, BANF1, EIF3F, CSDE1, RPL24, EIF4EBP2, PCNA, ANXA2, DDX6, GEMIN5, CNBP, ZNFX1, RPS16, PABPC1, EIF3L, EIF4A2, PABPC1L, PLA2G4F, FECH, ILF2, NUFIP2, RPS29, PSMD4, SRP54, KYAT3, EXOSC8, DDB1, RPL9, CACYBP, TFRC, SYNCRIP, UBAP2L, OLA1, PDAP1, PCMT1, CCDC9, DTD1, PURA, PCBP3, GPX1, LARS1, LSM5, VTA1, DYNC1I2, TPI1, DLST, RPL18A, NECAP1, RPL6, USO1, PTPN6, RPS14, YWHAE, ARHGEF2, RPL3, RPL27, RPS23, GLG1, RPL14, DENR, TLN2, CAMP, CNOT2, RPS5, DNAJB4, XRN1, GCLM, EIF3J, TIAL1, RPL19, ISG15, HSPA8, USP7, PRDX4, CCT4, RPL8, DHX9, NMT1, EEF1D
Column: elife-66369-supp1.xls-COMPARE-Unnamed_1
Caption: specific for Hoxa3 like eIF2D, eIF1A, eIF1A-X, eIF5B, LARS, DHX21, and HBS1L (Figure 6, **Supplementary file 1**)  Mass spectrometry analysis of pre-initiation complexes programmed with Hoxa3 TIE, Hoxa11 TIE, and 5’UTR Hbb-b1 in the presence of cycloheximide

Genes (456): PDAP1, RTCB, EPS15L1, BRAP, FXR1, SRP19, RBM8A, EIF5A, CNPY4, DLST, PWP1, TLN2, CA1, RAB14, MICAL3, RPS14, TUBB3, ATP6V0A1, PRRC2C, RPS12, RPS9, PSMA1, CDV3, PTBP2, PACSIN2, PCNA, CNOT1, RPL23, NAA30, CASC3, ATG13, AAK1, RPS25, TRIM38, PKP1, DYNLL2, RBMS1, TJP1, DICER1, DYNC1I2, PLA2G4F, PARP12, ATP6V1B2, BPGM, SNRPD2, FBN1, RPLP1, HARS1, PFKM, EIF4G1, LARP4B, RPL22, MBNL1, HSPG2, MAGOH, YBX3, PLEKHF1, CAT, PABPC1, TARBP2, DNAJB4, ZNFX1, DBR1, GTPBP1, SRP54, IPO5, EIF4B, TAF15, DNAJA2, R3HCC1, HNRNPU, ITSN1, CPEB4, DIS3, NLE1, RPS5, CCT3, RPS13, HSPA2, GCLM, ASAP1, DNAJA4, CLTA, EIF2B3, TFRC, PRDX4, NCAPH, GRWD1, CLASP2, PELO, RPS23, G6PD, RPL31, MSN, TBCE, RPL22L1, CAPRIN1, MYL6, VPS29, RPS21, DSG1, XRN1, HMBS, RPL37, EIF2S1, EXOSC8, RPL19, MTSS1, RPL35A, PFKP, RRBP1, DDX17, LTF, RPL14, ABCF1, LAMB1, MITD1, RPLP0, USP10, EDC4, DHX36, DDX39B, CBLN4, LGALS9, DNAJA1, EIF4E, ACLY, PDCD6, RPS29, TXLNA, RPL11, PTBP3, FARSB, DENR, HNRNPF, PBDC1, CNOT3, TF, RPS7, RPL26L1, HNRNPR, RPL7, RPS15A, PDCD4, RPL26, HNRNPDL, HSPD1, PRPS1, ILF3, TNRC6B, GTPBP2, PRKAR2A, KYAT3, EEF1G, YWHAB, MAPRE1, C11orf68, CNBP, LSM5, HNRNPD, DDX3X, STAU1, CLTC, RBM4, RPS3, RPL5, RUVBL2, GIGYF2, RPS11, CSDE1, EMILIN1, YTHDF2, BMP2K, RACK1, HNRNPA2B1, EIF2B1, PPID, AGFG1, RUVBL1, RPL27A, FAU, DDX1, DHX29, REPS1, HBA1, HNRNPL, DXO, RPS17, RPL9, RPLP2, CTTN, USO1, TUBB, DDB1, TSN, GLUL, ALB, LDHB, SHFL, NCAPG, PYM1, RPL10, EIF4G2, HNRNPAB, YWHAH, VTA1, DHX9, EIF4A2, GLG1, GEMIN6, RPL10A, STMN1, ZC3HAV1, RAB15, DNAJB2, CCT8, PA2G4, GPX1, PTPN6, NMT1, MPLKIP, PSMD4, ACIN1, ACSL1, OAS3, PRDX3, PSMA8, STRAP, CLTB, RPL24, RNF113A, EIF2A, GEMIN5, GSTO1, USP7, HSPA5, PABPC4, NFATC2, CCT5, ADD2, NFIA, TRMT1, RPSA, SFN, PURB, LARP1B, VPS26B, RPL29, PHGDH, EPB41, PRELP, CNOT9, FOXO3, DARS1, RDX, DCAF8, EPS15, STIP1, RPS24, BTF3L4, ALAD, UNK, RPL18, VCP, TIAL1, OGT, RPS4X, EXOC4, ABRAXAS2, YWHAQ, RB1CC1, RPL6, ARL8B, ELAVL1, SND1, NAA10, DDX6, NUCLEOLIN, CUTA, SERBP1, ANK1, BTF3, RPS16, SRP68, VCPIP1, GSPT1, SRP9, PSMA3, PCBP3, LYZ, PPIL4, TPT1, PABPC1L, RPS3A, ARHGEF2, FUBP3, ACTB, NAA50, BANF1, FXR2, RPS10, PRRC2A, BAG2, SYNJ1, CBR3, CCT4, CCT6B, AP3B1, RPL8, TOLLIP, SKIC8, HNRNPUL1, LARS1, AP2A1, ASCC2, ALDH16A1, EIF4EBP2, CCT2, IFIH1, GEMIN2, NUFIP2, CLINT1, IFIT3, DCAF11, JUP, TKT, OTUD6B, EIF4G3, CACYBP, PPP1R21, RPL4, ANKRD17, PCMT1, SF3B4, HNRNPC, FECH, ABCE1, DIS3L2, NAP1L1, USP19, RAB6A, CAP2, MIB1, EIF3M, KIF2C, AQP1, METAP1, DRG1, BLVRB, DHX15, USP15, HBS1L, USP9X, NECAP1, ATIC, LCN2, PSMB1, FN1, HNRNPH3, HSPA8, CDC42, PSMD9, CNOT2, CKM, RPL3, CARS1, TPI1, ANXA2, CELF1, ILF2, DSP, G3BP2, WARS1, XRCC5, TRIM10, ISG15, HNRNPH1, FOCAD, CA2, YWHAG, YWHAZ, ATP6V1G2, NCBP1, METAP2, PURA, TIA1, KARS1, PDCD2L, HUWE1, DDX20, PSMD6, KPNA4, DTD1, CDC37, TRMT1L, ATXN2L, UBAP2, RAB10, ARHGEF12, EIF4H, CCDC9, RPA1, CAMP, RPL35, EIF2S3, FKBP15, UBR4, S100A8, VARS1, VPS35, EPRS1, RBM3, CAPZA2, TLN1, ULK1, FMR1, IFRD2, ALDOA, TOM1, STMN2, MAP4, GIT1, SKIC3, GAPVD1, YWHAE, MAP3K20, RPL18A, CAD, AKAP13, PCBP1, HSPA14, UBAP2L, COPS3, RPS28, RPA3, OLA1, ALOX15, ADD1, EIF5B, DUT, EEF1B2, SYNCRIP, PLEKHF2, SKIC2, DHX30, EFTUD2, AP2B1, NCBP2, RPL32, RPL12, VCL, SRP14, NMI, CCT6A, ZC3H7A, LARP1
Column: elife-66369-supp1.xls-COMPARE-Unnamed_59

Genes (500): RAB14, ILF2, CUTA, DDX1, ACLY, GIT1, VPS29, CLTA, GPX1, USP7, CNBP, EPS15, TRMT1, ALDOA, RPL27, RPS3, PHGDH, HARS1, TOM1, SYNCRIP, DYNC1I2, FXR1, PFKM, RDX, CHMP4B, SRP68, PCMT1, RUVBL1, ACTB, TF, EIF2S3, RPL18, LGALS9, DXO, DSP, TRIM38, DRG1, RPL26L1, GSPT1, UNK, HNRNPF, RPS5, EPS15L1, ATP6V1G2, GRWD1, GSTO1, CCT7, FKBP15, PELO, SNRPD2, RPL29, RPS29, TFRC, ATP6V1B2, RPA1, PBDC1, GCLM, TIA1, CASC3, CLINT1, ALOX15, RPL13, CCT2, PACSIN2, TPI1, OGT, ARHGEF2, CAT, RPL24, RPS17, LARP4B, SKIC3, PSMA1, BRAP, EPB41, PLA2G4F, RPLP2, RPL19, RPL14, EIF3B, EEF1G, BTF3L4, RPL12, CDC42, KRT71, RPL10A, EIF3A, DHX15, NUFIP2, EIF2B2, KRT2, LARS1, EIF4G1, KPNA4, DIS3, ULK1, ELAVL1, DSG1, TARBP2, KRT4, SND1, LARP1B, ARL8B, ANKRD17, CELF1, KYAT3, LSM5, CCT6B, VARS1, STMN1, KRT17, EIF3H, USP19, CCT3, RPS10, PTBP3, DDX39B, GEMIN2, PYM1, AGFG1, PDCD2L, ATIC, MPLKIP, GIGYF2, PCBP2, PTPN6, CAMP, CCDC9, HSPA8, EIF4A1, RPL35, EIF4G2, PDCD6, CNOT2, ADD2, RPL7, ASCC2, FXR2, RPS24, PKP1, ATXN2L, NUCLEOLIN, ARHGEF12, MTSS1, YWHAH, RPL8, EDC4, KRTAP11-1, TSN, DENR, SKIC8, DHX29, GEMIN5, IPO5, DNAJB2, DNAJA2, NCAPG, TRIM10, RPL22, MSN, VPS35, RPL32, ACSL1, ZFAND2B, CAPRIN1, RACK1, NAP1L1, VCL, BLVRB, DNAJA4, EIF3F, PRELP, ALB, EIF3E, NFIA, SYNJ1, FARSB, BMP2K, SF3B4, PA2G4, NAA10, RPS11, CDV3, PSMD9, HNRNPD, TCP1, NAA30, RPL5, CCT6A, MYL6, MAGOH, CACYBP, ALDH16A1, RPL10, RPLP1, ANXA2, EMILIN1, DIS3L2, BPGM, YTHDF2, PPIL4, PCNA, EIF4E, KRT13, RPL26, EIF3L, TNRC6B, ATP6V0A1, DHX9, PRKAR2A, HUWE1, VCPIP1, RAB15, RPL3, KRT3, DLST, PSMD6, AP2A1, IFIT3, TIAL1, RPS7, EIF2B4, LAMB1, SRP54, HNRNPC, RPSA, FMR1, EIF5B, EIF2S2, UBAP2L, ACIN1, LARP1, HSPG2, AKAP13, RPLP0, AAK1, IFIH1, EEF1B2, PURA, RAB6A, NMT1, HNRNPH1, PCBP1, NLE1, CCT8, HNRNPDL, CLASP2, G6PD, NCBP1, SRP9, LTF, FUBP3, EIF4G3, HBS1L, KPNB1, TKT, KRT5, GTPBP1, EXOC4, RB1CC1, DDB1, PWP1, TLN1, BANF1, EIF3J, EIF2B1, RPL4, BAG2, RPS14, RPA3, RNF113A, DHX36, NFATC2, PPP1R21, JUP, G3BP2, ALAD, DYNLL2, MAP3K20, CKM, PSMA8, COPS3, ITSN1, UBR4, PSMB1, RPL27A, PLEKHF2, KARS1, DNAJB4, CAD, RPL37, VTA1, STIP1, RPS26, RPL9, DUT, EIF2B5, RPL31, TOLLIP, TXLNA, TLN2, PABPC1L, CAP2, RRBP1, EFTUD2, AP2B1, AARS1, EIF4A2, ABCE1, RBMS1, HNRNPAB, NCBP2, GLUL, EIF2S1, RPS8, MICAL3, RBM8A, CTTN, HMBS, RPL18A, NMI, EEF1A1, SKIC2, PRRC2C, ISG15, DDX3X, EXOSC8, S100A8, RTCB, PPID, NCAPH, VPS26B, YWHAG, GTPBP2, USO1, USP9X, CSDE1, MIB1, RPL11, OLA1, KRT1, KRT75, ZC3H7A, CNOT1, CA2, HNRNPL, DBR1, EIF3K, EIF2A, EIF4B, EIF4E2, TPT1, STRAP, FECH, KRT85, CARS1, FOCAD, EIF3I, RBM3, CNOT3, CNPY4, RPS25, RBM4, PDCD4, ADD1, PARP12, HNRNPUL1, KIF2C, TAF15, PRDX4, GLG1, STMN2, RPS27, PABPC4, PLEKHF1, UBAP2, PABPC1, GEMIN6, CBLN4, KRT14, RPS13, CBR3, DDX17, HSPA14, AP3B1, EIF5, GAPVD1, STAU1, RPL6, GAPDH, CAPZA2, YWHAZ, PRPS1, USP10, RPS4X, HBA1, XRN1, DNAJA1, LCN2, KRT16, TJP1, HNRNPH3, RPS16, C11orf68, CDC37, EIF3M, EPRS1, EIF3D, ILF3, PCBP3, DARS1, PRRC2A, SERBP1, CLTB, RPL35A, MAP4, RAB10, EIF2B3, MAPRE1, RPS3A, RPS23, PSMD4, ABRAXAS2, TUBB3, EIF4H, SFN, DDX6, RPS6, EIF2D, DTD1, PFKP, DCAF11, EIF3C, CCT4, R3HCC1, ZC3HAV1, CA1, CNOT9, ZNFX1, PSMA3, HSPA2, PDAP1, MBNL1, RPS21, EEF1D, SRP19, RPS15A, CPEB4, AQP1, HSPA5, METAP1, RPS12, LYZ, DICER1, ASAP1, EIF4EBP2, PRDX3, YWHAE, NECAP1, WARS1, ABCF1, USP15, IFRD2, METAP2, XRCC5, VCP, CLTC, SRP14, ATG13, TBCE, ANK1, OAS3, YBX3, CCT5, HSPD1, NAA15, RPL22L1, OTUD6B, YWHAB, SLFN14, EIF5A, RPL15, MITD1, RPS9, SHFL, HNRNPA2B1, REPS1, DHX30, RUVBL2, FBN1, PURB, TRMT1L, FOXO3, PTBP2, DCAF8, RPS6KA1, HNRNPR, HNRNPU, NAA50, FN1
Column: elife-66369-supp1.xls-COMPARE_OLD-Unnamed_1; elife-66369-supp2.xls-COMPARE_OLD-Unnamed_1; elife-66369-supp2.xls-Feuil4-RPS3A

Genes (632): VCL, LARP4B, PGAM1, RPL5, OR51T1, RCBTB1, DSP, ANKRD17, KRT13, RPS25, IQGAP1, AP1M1, EIF2S1, SNRPF, SNCA, SYNJ1, CNOT2, IFIT3, SRRM2, C11orf68, HEMGN, EPRS1, ABCF1, PPIA, EIF4B, FUBP3, RPS29, UROD, ARHGEF12, RPS28, DDX17, USO1, FBN1, WWP2, LGALS9, EIF4E, S100A3, STMN1, ALAD, RPL32, RAB15, GLG1, RPA3, KIF2C, VARS1, KRT5, DNASE1, DIS3, CLTC, RNF114, ADD1, PLEKHF1, NCBP2, HNRNPU, CA1, GRWD1, PPP5C, EIF4H, TKT, PACSIN2, TSN, STAU1, TF, AKAP13, PBDC1, KRTAP11-1, RPA1, ATP6V0A1, TRMT1, RAB10, PHGDH, CACYBP, EIF4EBP2, FAM120A, NUCLEOLIN, MAPRE2, USP15, TXN, TRIM5, TAOK3, UBR4, SRP54, SHFL, SND1, PSMB7, ATXN2L, DICER1, LDHB, TIA1, NAA10, PCMT1, CTTN, TOLLIP, CAPRIN1, SLK, BAG2, FRYL, YWHAH, RPL26, KRT34, ASCC3, DENR, CSDE1, NAA30, PSME2, PCBP3, CLUH, EIF2B3, PIN4, ACIN1, CASC3, ACLY, ABCB6, YWHAZ, KPNB1, RPS11, EXOC1, SKIC3, CUL3, RPL14, PSMB4, TARBP2, ILF2, ASCC2, PSMD6, SRP19, HSPA5, RPL8, KPNA1, MITD1, PFKP, CHMP5, DNAJA2, IGBP1, PYM1, VPS26B, PTBP3, RPS12, OGT, LYZ, HNRNPUL1, BMP2K, RPLP2, DDX1, RPL23, RPL6, ISG15, AP2A1, MAP4, AGFG1, BTF3, DDX6, FRMD4A, ENO1, MAPRE1, FKBP15, DYNC1I2, SRP68, GIGYF2, ERP44, RRBP1, PSMA8, PLEKHF2, TOM1L1, BLVRB, DHX9, HARS1, NFIA, SNX3, GSTO1, ATXN10, CAD, RPL18A, ZC3HAV1, RPL31, COPS4, RPL12, DRG1, KYAT3, PRDX4, USP19, MYO9B, MTSS1, MYL1, CCT8, DYNLL2, ATP6V1G2, CHMP4B, DCP1A, RPL4, NPLOC4, NLE1, CCAR1, STK26, NCAPG, RUVBL2, RPL29, HNRNPAB, VCPIP1, CLINT1, H2BC21, DIS3L2, PSMA2, GIT1, CBR3, CAT, HBS1L, RPL9, KRT38, DMTN, HECTD4, RACK1, GTPBP2, NECAP1, HSPD1, NAV1, ADD2, TXLNA, ITSN2, CCT6A, CLTB, SERBP1, AARS1, ANKRD13A, DDX3X, PSD4, PSMB6, RPS15A, RPL10A, MPLKIP, ARL8B, KRT1, CAMP, SPECC1, RAB1A, PARK7, DDB1, CDC37, RDX, ZFAND2B, CC2D1B, IFIH1, FXR2, RNF10, HSPA2, TJP1, ALOX15, EXOC4, ASAP1, GOLPH3, ZC3H15, TOM1, G3BP2, PABPC1L, KRT32, KRT72, TRAFD1, RPL19, RBM4, CCT6B, AP1B1, RPS13, RPL26L1, TIAL1, DTX3L, KRT14, EIF2B1, PWP1, ATP6V1B2, CLASP2, RPS16, PUF60, HSPA14, DHX15, PURA, METAP1, LCN2, FOXO3, PCBP1, ABRAXAS2, OAS3, DXO, PURB, MAGED2, EIF4G1, EXOSC8, PRMT9, PLA2G4F, FN3K, ZRANB2, EEF1G, PRELP, XRN1, PPIL4, FAU, CLTA, TUBB4A, NMT1, EIF2A, HNRNPR, PLP2, EIF4E2, PSMB1, HSPA8, GAPVD1, ULK1, CNOT9, RPLP1, ABCE1, DBNL, HUWE1, PRPS1, AP3B1, CA2, INPP5D, PSMD4, NECAP2, EEF1B2, OLA1, RPS23, LAMB1, TUT7, BTF3L4, EIF4A2, KRT2, EIF4G3, HDAC6, DBR1, HNRNPDL, RPS7, ALDH16A1, STRAP, PFKM, CCT5, LTF, NAP1L4, PSMC2, ALB, PPP2R1B, CKM, CNPY4, DTD1, FECH, CARS1, FARSB, GSPT1, YWHAB, DCAF7, DNAH11, LAMB2, PSMA1, CCT2, XRCC6, COPS3, USP10, EXOSC1, RPS17, SETD3, UBAP2L, HNRNPA2B1, ARG1, DCAF11, SNRPD2, ZNFX1, GCLM, GTPBP1, YWHAQ, MYL6, STIP1, KRT19, CNBP, RNF214, HNRNPH3, DSG1, HSPG2, GEMIN5, NAA15, AP2B1, EDC3, RANBP1, PRMT5, DHX36, RPL3, TPI1, RPS6KA1, CBLN4, EPB41, MICAL3, TUBB3, ACP1, ILF3, DLST, FXR1, CELF1, MSN, CCDC9, NUFIP2, PPP6C, PSMD9, R3HCC1, S100A8, EHD3, YBX3, ACSL1, ANKRD35, IQGAP2, GEMIN2, RPLP0, PKP1, APEH, NME2, CCP110, KRT75, TPT1, SRP9, PKLR, EHD4, RPS24, ATIC, NAA50, FCHO2, TLN2, KSR1, EIF3M, FN3KRP, CUTA, MTHFD1, PRKAR2A, PPP1R21, UBR3, ENO3, NMI, VPS29, NAPA, SRP14, GLUL, RPS3A, GPX1, RPS4X, RPL22L1, CAP2, RPL35A, RBM3, PCNA, WDR77, BPGM, ACTB, CAPZB, CCT3, CPEB4, DNAJB2, COPB2, EMILIN1, AP2M1, WDR89, TAF15, UBR1, SF3B4, PRRC2C, RPSA, TRMT1L, RPL22, HNRNPC, RBM8A, STMN2, RPS5, USP9X, PNP, EIF5A, HNRNPD, KRT17, RPS3, KRT16, CAPZA2, PSMA6, LSM5, RRM1, RAB14, TPP2, PPID, VTA1, SKIC2, UBE2O, PSMA3, RPS9, FOCAD, LARS1, DNAJB4, PSMC5, NAP1L1, ISOC1, EPS15L1, RPL11, PRKAA1, EIF2S3, UNK, BANF1, OTUD6B, BRAP, DDX20, RPL35, PPFIA2, AAK1, CAPZA1, RBMS1, IFRD2, PHF5A, LAMA4, HNRNPL, RPS14, ZC3H7A, RPL10, SKIC8, KRT4, RNF113A, TXNDC2, PDCD2L, METAP2, BLMH, WARS1, MBNL1, DNAJA4, DDX39B, LARP1B, NCAPH, JUP, HBA1, MAP3K20, DNAJA1, TWF1, LARP1, HSD17B14, PTPN6, UFD1, IPO5, RPS21, PDCD6, TNRC6B, YTHDF2, PRDX3, KRT85, LIPM, PICALM, PSMB5, EPN3, DENND1A, INTS7, SFN, CHMP2A, RPL27A, CNOT1, PA2G4, G6PD, KARS1, HNRNPF, SYNCRIP, CAND1, HNRNPH1, KRT3, NCBP1, RPL37, EIF5B, FIP1L1, PELO, YWHAG, CDC42, CMC1, NFATC2, FN1, ALDH1A1, PDCD4, CDV3, TNS1, MAGOH, DCAF8, AQP1, RAB6A, PABPC4, PARP12, XRCC5, ANK1, ITSN1, ELAVL1, TBCE, RUVBL1, DNAAF10, PABPC1, EIF4G2, RB1CC1, CCT4, NEDD1, KPNA4, PRDX1, UBAP2, DUT, RPL18, HYPK, GEMIN6, DHX30, RPS10, RPL24, PTBP2, VPS35, RPL7, EPS15, TRIM38, TLN1, TRIM10, DARS1, YWHAE, CNOT3, ARHGEF2, TFRC, REPS1, PDAP1, IFI35, EDC4, HMBS, PRRC2A, MIB1, EFTUD2, ATG13, RAB5C, GAK, VCP, ALDH18A1, ANXA2, FMR1, ALDOA, RTCB, USP7, DHX29
Column: elife-66369-supp1.xls-COMPARE_OLD-Unnamed_109; elife-66369-supp2.xls-COMPARE_OLD-Unnamed_109; elife-66369-supp2.xls-Feuil4-RPS3A_LOC100342838_LOC100348981

Genes (404): NEMF, DHX30, TRIM25, PABPC4, RPS18, PABPC1, RPS3, RPL36, RPL8, HERC1, TF, HBS1L, SMC3, USP16, RPL14, NCAPD3, RPS13, RPL10, PSMC5, PTBP3, SKIC8, KIF2C, GCLM, PSMA6, RAB1A, EIF3L, DDX1, EIF3E, PWP1, PSMD6, RPL29, RPS27, RPL35, PDCD4, VAMP3, AP2A1, TRAPPC6B, TUT7, ANAPC1, SKIC2, NCAPG2, PSMD12, AP3B1, UPF2, RPLP1, EEF1G, EIF4E, IARS1, PLA2G2A, EIF4G1, EIF5B, FKBP11, EIF2A, CBLN4, PSMC1, DLAT, BAG2, SZT2, RPL26L1, SKIC3, DDX20, DNAH8, TRMT1L, PSMD11, RPL18, ZC3H7A, DDB2, EEF1E1, SYNGR1, FARSB, DSP, SRP72, CLTA, GEMIN6, PSMD7, BTF3, GTPBP1, EIF3I, RFC3, SORT1, GEMIN4, CCT7, ADD2, NMNAT3, HNRNPAB, RPL37, AIMP1, PSMC3, H1-4, CDC23, RPS9, PSMB8, ACTB, VARS1, PACSIN2, TRAPPC14, ASCC2, SMC2, PSMB7, STAU1, PARP9, DNAJC13, PSD4, PURB, SYNGR2, DARS1, RPL27, RPS24, PSMB4, TCP1, SMC4, NUCLEOLIN, EIF2B4, COPB2, HARS1, ABCF2, EIF2B1, CKAP5, EIF3A, MYCBP2, CCT8, TUBA4A, LARP4B, HSPA8, PSMA3, PSMA1, DDX17, LARS1, DIP2B, SMG1, GRK6, RPL18A, GEMIN2, RPS16, RPS26, PSMC2, WDR26, CCT5, DRG1, PRRC2A, FTL, ARL8B, EIF4G3, UBR4, CPNE3, RPS5, RTRAF, CCT3, NACAD, DNAJC2, RPL22L1, NCAPH, TDRD3, PFKP, GLUL, AP2M1, RAD21, RPL12, PSMB2, HNRNPR, BMP2K, PFKM, RPL27A, PTK2, VAC14, NCKAP1L, CUL3, TPD52L2, EEF1D, LARP1, PSMD14, PTBP2, EIF2S3, CAT, RPS3A, MARK3, ANAPC16, ANAPC5, RPS6, PSMD2, CLTC, BTF3L4, ABCF1, HNRNPC, SRP68, FXR2, GAPDH, PSMA4, SND1, LCN2, DNAJB6, RARS1, PSMD4, EIF2B3, HECTD4, RPS21, PYM1, PSMB1, OAS3, CSNK1A1, STAG2, KIF2B, ASCC3, NFIA, DBR1, RPL6, PSMA8, ALOX15, EEF1B2, MYO9B, ZNFX1, CDC27, RPLP2, BPI, CUL4A, SRSF7, EIF3J, SYNCRIP, RPS11, USP45, CAD, HSPA14, RUFY1, MYL6, UBE2O, RANBP10, EEFSEC, TBC1D10B, NARS1, HNRNPD, EIF2S1, RPL5, EIF3M, RPL15, PSMC6, TRIM71, SRSF3, TOP3B, NCAPH2, TUBB, RPLP0, AFG2B, RPS8, DTX3L, RPL7, NCAPG, RPL13, FMR1, OTUD6B, LTF, DHX36, EIF3F, PSMB10, TRA2A, DDB1, AP1B1, RPL24, EIF4G2, CDC16, XRN1, SRSF1, EIF3H, SAMD9, EIF5, ILF3, MVP, PSMD1, RPS23, RPS17, MTHFD1, DHX29, RPS12, EIF2D, IDH2, ABCE1, RPS25, NFX1, DHX9, ILF2, PSMB9, RPSA, ZC3HAV1, SRPK1, GRWD1, RPL31, EIF4A1, CLK2, GOLGB1, COPA, HBA1, ACLY, EDC4, NCAPD2, CCT6A, IQGAP1, CCT2, EXOSC1, KARS1, TPP2, RPL35A, RPL19, CCT4, EIF2B5, YBX3, TRIM10, LAMTOR1, SAMD9L, PDAP1, ADD1, DDX3X, RPS10, ARAF, RPS7, FSIP1, VCP, NPM1, RPS29, SERBP1, ARRB2, CSNK2A1, MTMR1, PSMB5, DCAF12, SRSF4, ARMC8, PSMA2, TRIM58, EEF1A1, EIF1, RPS14, RPL3, EIF3K, UPF3B, EPS15, RPL11, RPL4, TFRC, PSMB3, RTCB, AP3S1, CARS1, EIF2B2, EIF3C, RPL10A, ARHGEF2, FOCAD, PURA, PSMD3, AIMP2, EXOC2, ALDOC, RPS15A, SCAMP2, GEMIN5, CAPRIN1, FTH1, TRIP4, PSMD13, HNRNPU, RARS2, EIF4A2, MAT2A, NEBL, ZC3H15, DHX15, AP2B1, RPL22, G3BP2, ANAPC7, SLFN14, NMT1, ASCC1, ALDOA, VIM, PSMB6, TSLIG3A, PA2G4, MYL12B, SRSF5, GCN1, TRAPPC8, TUBB4A, EIF4B, S100A8, FXR1, CS, PSMC4, AFG2A, YARS1, EIF2S2, METAP2, RPS4X, EPRS1, EIF3D, MAP4, RPL26, EIF3B, KIF2A, ATP5F1A, RPL32, ABI1, CMAS, RACK1, ECPAS
Column: elife-66369-supp1.xls-Feuil1-Gene_names

Genes (49): NUFIP2, FOXO3, DENR, KRT17, HNRNPD, EEF1A1, NCBP2, OLA1, RBM4, EEF1G, DHX30, SRP14, NUCLEOLIN, TARBP2, LARP4B, YTHDF2, PYM1, HSPA14, ILF3, GEMIN5, DHX29, FMR1, IPO5, RRBP1, EEF1D, TPT1, NCBP1, GSPT1, SRP54, NLE1, LARP1, HBS1L, SRP68, PURA, CNOT1, CPEB4, TIA1, UNK, HSPA5, EEF1B2, TNRC6B, METAP2, SRP19, EPRS1, HNRNPC, FXR1, DHX9, PELO, SRP9
Column: elife-66369-supp1.xls-Feuil3-CELF1

Genes (712): CCT6A, EIF3C, ZC3H7A, KRT1, EIF3K, R3HCC1, YWHAE, RPS17, HMBS, RPS6, RPL6, CCT8, PRDX4, ATP6V1E1, UBE2M, EIF3E, NUFIP2, EXOC2, HNRNPD, RPL15, GSPT1, RFESD, CCDC9, DNAJA2, TOM1, IFRD2, PACSIN2, PDCD6, PSMB1, SFPQ, FBN1, HNRNPA3, NECAP2, PURA, CIAO1, UBR2, YWHAB, FECH, RACK1, RDX, CARS1, PCNA, KIF2A, STK24, RPL24, DDX6, RPL12, RPL11, PWP1, EPS15, NME2, CNOT9, TF, SORT1, FOCAD, NCAPH2, DENR, EIF3I, SKIC2, SNRPA, OLA1, RAB14, OAS3, CUTA, ASCC2, CFAP43, SNRPD3, TPT1, SRSF7, PA2G4, SRP14, PFKP, CPOX, BTF3, PABPN1, FN3K, PSMA1, EEF1G, ADISSP, RPLP0, NCAPD2, EXOC8, EIF3B, DHX30, SF3B4, THUMPD3, RPA3, DIS3L2, RAB10, EIF4B, PRDX6, PARK7, RPS29, ARF4, ACLY, EXOSC7, ALB, PPID, RPL18A, DNAJB2, TRIM38, LYZ, GRWD1, TJP1, GCLC, DERA, PPFIA2, PIK3C3, TXNRD2, RPL5, ADD2, NAP1L4, WARS1, PSMA3, VAMP3, DDB1, RPS4X, LSM12, CLTB, VPS13C, SKP1, MTHFD1, TIA1, EMILIN1, CORO1C, DNAJA4, PRKAA1, HSPG2, CLTA, PURB, SLC16A10, RBM8A, EXOSC4, ADD1, NCAPD3, EIF4E2, C11orf68, KIF2C, MIB1, RPLP1, AGFG1, CNOT10, KRT13, HNRNPA2B1, CAPZB, EIF4G1, RPS24, EIF3L, CAPZA2, IARS1, DCUN1D1, AP2A1, HNRNPC, GSTO1, TKT, YWHAQ, TRIM10, EIF2B4, TRIM58, PDCD2L, TFRC, UBAP2, EPB41, ALDOA, XPO4, VDAC3, PGD, ACSL1, GLG1, KRT75, RPL26, STMN1, PABPC1L2B, IPO5, WDR77, PBDC1, PDCD4, SNCA, PSIP1, PLEKHF2, EPS15L1, RAB11B, SRSF3, CUBN, RABEP1, EIF4H, KRT17, LAMC1, VPS26B, KPNA1, VCL, CSDE1, CAP2, SKIC3, NAA50, GLRX, HSPA9, MYO9B, AQP1, DST, TAOK3, RPS6KA1, PTPN6, ALOX15, KIF20B, TFCP2, SRP72, HNRNPF, EIF2B2, AP2B1, EXOC6, RPIA, PKLR, CS, FARSB, FAM120A, LAMA4, ALDH18A1, METAP1, NPM1, EIF3D, LAMB2, RPS13, SKIC8, NLE1, RPL3, DCAF12, EIF3F, CAMP, CNOT2, PRRC2C, IFIT3, GEMIN5, RICTOR, ATP6V1G1, TUFM, CBLN4, CTNNA1, RPL27A, PPIA, RPS27, VPS29, RPA1, AP1M1, BSG, EIF2D, COPS3, PSMB4, DNAJA1, THRAP3, ACYP1, EEF1D, CHMP3, TXNL1, LSM14A, BNIP3L, CLASP2, EPN3, RPL10A, ATP6V1B2, EEF1A1, FN1, CCT4, ARHGAP4, NCAPH, DRG1, PGAM1, CCT3, RPLP2, HBS1L, USP10, EIF2S2, UBR4, EIF3J, KATNA1, DXO, RNF10, GTPBP2, DDX39B, ABCF1, HNRNPL, PCBP2, CNOT7, DDX3X, LAMTOR1, NCAPG, AARS1, FUBP3, EIF4G2, MTOR, TARBP2, NARS1, STMN2, LGALS9, PDCD6IP, RPS11, SRP54, CDV3, PSMD5, EIF4E, GIGYF2, ATP6V0D1, EXOSC9, PSMD3, GEMIN2, VCP, GIT2, HNRNPH3, ACTR3, BZW2, WDR1, RPS12, RANBP1, RBKS, SEPHS1, RPL4, EIF5A, CAD, PPP1CC, RPL32, EXOC4, LAMTOR5, EIF3A, NAA15, MIF, DNAJB4, DBR1, USP7, PARP9, YWHAZ, DCAF8, DYNLL2, ILF3, RPL35A, MDH2, HSPA14, RRBP1, BAG6, EIF4A2, PRKAR2A, ECPAS, PABPC1, PCMT1, AIMP1, RPS15A, TCP1, VPS36, MYCBP2, FMR1, RBMS1, RPL10, FXR1, RPL35, RPL18, GTPBP1, SRP9, EIF2B5, STIP1, KPNB1, TSLIG3A, HBA1, USP9X, ILF2, UROD, TNRC6B, TNPO3, UBE2V2, CKM, PLP2, RPS26, ALAD, EIF2A, DNAJC2, CWF19L1, EIF5B, AP3B1, SYPL1, ENO3, BMP2K, BAG2, PSMA2, ATXN2L, EXOSC5, CMPK2, PEF1, PRDX3, EIF3M, RPS25, TRIM25, RPL22, BTF3L4, WNK4, AP1B1, RPS5, HELB, DCAF7, PPP5C, CLINT1, ARCN1, EXOC6B, PDAP1, ARL8B, SETD3, PSMB7, HSD17B10, PRPS1, DSP, CAPRIN1, CIT, RUFY1, PRDX1, ABCF2, HYPK, RNASEH2B, VPS35, MAGOH, WWP2, SNF8, DHX36, YWHAH, GCN1, MSN, SYNCRIP, ATIC, CA2, IDH2, USO1, FYCO1, NAA10, ILK, EXOSC1, RUVBL1, S100A8, NAP1L1, EXOC5, ITSN1, CUL3, DBNL, VTA1, RPL31, DHX57, EEF1E1, LCN2, EIF4A1, THTPA, XRN1, HNRNPAB, RIOK3, ARHGEF2, RPL13, PSMD4, NAA30, ALDH1A1, GLUL, RAB1A, DHX9, RPS3A, ACTB, KRT5, SRP68, RPL27, RPL14, RRM1, PSMD7, GNL1, HNRNPDL, ZNF622, TIAL1, LANCL2, THG1L, NFIA, IQGAP1, CAT, BPGM, MYCBP, PSMD6, SPTA1, RPL26L1, METAP2, OTUD6B, ELP3, PTBP3, NUCLEOLIN, ACACA, YWHAG, EIF2B3, RBM3, TMCC2, AHSA1, PSME1, CA1, FCHO2, PPP2R1A, DTD1, IPO4, EGLN1, HNRNPR, HNRNPUL1, ACIN1, DUT, EHD3, EIF2S1, ERH, ATP6V0A1, SNRPF, TSN, PPA1, TLN2, FRYL, ATP6V1A, KRT14, ZNFX1, SF3B2, NPLOC4, RAB21, G3BP2, TUT7, RAB6A, EIF2S3, CCT7, CNOT1, PTBP2, CDC42, RPL7, NFX1, KRT2, MAPRE2, HDAC6, GAPDH, ZC3HAV1, TOM1L1, CSNK2A1, RPL19, PABPC4, PLCL2, PARP12, RPS14, KATNB1, ATP5F1B, APEH, HSPA5, RPL8, RAB15, PGAM2, IDH1, DNAAF10, PSMA8, RAB18, PYM1, GBP1, PSMC2, LSM3, TRIP4, SYNJ1, TCF25, RPL22L1, HECTD4, ELAVL1, STK26, PELO, STAU1, LARP1, DDX1, PRKAR2B, TXN, IFIH1, AHCY, STX12, SAMD9L, KRT3, NMT1, CLK2, LDHB, GNAI2, PSMA6, CCT5, DTX3L, RARS1, PFKM, CELF1, EDC4, PCBP3, BTK, LAMB1, RPL37, GEMIN6, MYO18A, DIS3, TAGLN2, DDX17, PABPC1L, TUBB4A, KRT16, HSPD1, EXOSC8, PPIL4, SLC4A1, HSPA4, ZNF326, RBM4, CCT2, ENO1, PLEKHF1, ABCE1, RAB5C, HSPA2, RPS8, REPS1, RAB5A, PCBP1, HSPE1, DICER1, PIN4, TBCD, EIF5, HNRNPU, RAB5B, SNRNP200, RPS9, ATP5F1A, SRP19, RPL29, VPS11, RTCB, DDX20, BLVRB, CNBP, SERBP1, EIF1, TPI1, JUP, UBE2O, EPRS1, ISG15, ABI1, RPS16, MAPKAP1, HSPA8, PSMB6, EXOC1, RPSA, DHX29, SYT11, DHX15, GPI, ABTB1, DIP2B, TLN1, RPS7, GAPVD1, CYB5R3, NMI, FXR2, DGKA, GCLM, CACYBP, RPS10, ABCB6, RPS3, CCDC43, NAPA, PSMB5, TOLLIP, SLFN14, MITD1, VARS1, MYL6, IFI35, GPX1, STRAP, RPS23, LSM5, EIF4G3, USP15, RPS21, ACTR1A, ASAP1, CLTC, PFDN2, ASCC3, TRAF3IP3, CNOT3, RUVBL2, CAND1, TCEA1, FLNA, KARS1, RTRAF, VCPIP1, KRT19, PNP, MAP4, SND1, ALDH16A1, PACS1, UBAP2L, BANF1, DARS1, EHD4, XPO7, YARS1, PSMD2, CDC37, EIF3H, LARP4B, MYL1, MAPRE1, EIF2B1, BLMH, PRRC2A, LARS1, FABP5
Column: elife-66369-supp2.xls-COMPARE_S46-Unnamed_1; elife-66369-supp2.xls-Statistics_S46-Unnamed_1
Caption: Similarly, we purified programmed pre-initiation complexes blocked by GMP-PNP (Figure 6—figure supplement 1, **Supplementary file 2**)  Mass spectrometry analysis of pre-initiation complexes programmed with Hoxa3 TIE, Hoxa11 TIE, and 5’UTR Hbb-b1 in the presence of GMP-PNP

Genes (683): TAOK3, GIGYF2, XPO4, AP2B1, PNP, PSMD5, RBKS, RPL24, EXOC8, AP3B1, RPS3A, EIF5B, STK24, FCHO2, ZNF622, FBN1, YWHAG, PDCD2L, PPIA, CNOT9, HBA1, USP7, PYM1, PRRC2C, HECTD4, R3HCC1, ALDH16A1, RBM3, RBM8A, TOLLIP, GLRX, HNRNPUL1, EIF4E2, RTRAF, SRP14, NLE1, HNRNPA2B1, DTX3L, RPL8, EIF2A, PARP9, WDR77, PSMD2, CDC37, CTNNA1, PSMD7, TXNL1, VDAC3, RPS11, SNRPA, RPSA, EIF4G1, EIF2S1, ILK, CCT5, SRSF3, CCT4, SRP54, ABCF2, GPI, KPNB1, RPL18A, CUTA, GEMIN6, VARS1, PRKAA1, AP1M1, RPL31, DSP, EDC4, KARS1, RPS13, MAGOH, SRP9, PSMD3, FMR1, NFIA, OLA1, YWHAZ, ALAD, MYO9B, CBLN4, SND1, ELP3, TCEA1, FYCO1, ACSL1, ACTB, NUCLEOLIN, HNRNPC, KRT17, GTPBP2, ATP6V1B2, PSMA2, BAG2, TSLIG3A, RPL37, SYNCRIP, RAB10, AP2A1, ALB, CSNK2A1, CS, FUBP3, MYCBP, RPL10A, EXOSC9, KPNA1, DIS3L2, SORT1, PFDN2, NPLOC4, ABCF1, EPN3, ACACA, RRBP1, SAMD9L, RPLP1, DIS3, NARS1, EIF4E, CFAP43, CCDC43, CAPZA2, VPS36, FXR1, PPP1CC, CACYBP, ATIC, RPA3, DHX36, WARS1, WWP2, APEH, ECPAS, DNAJC2, EXOC5, RARS1, HELB, EIF4G3, EXOC6, PCBP1, PLP2, HNRNPA3, CLK2, RPS5, RTCB, UBAP2, ATP5F1A, RPS10, TSN, RPL10, XRN1, ATXN2L, EIF1, LARP4B, RPL4, TLN1, LSM3, NAPA, TUBB4A, THRAP3, PSIP1, IFIT3, ERH, JUP, VPS29, WDR1, CNOT1, RPL23, RABEP1, NAA15, RPA1, RPL32, TBCD, SNRPF, SKIC2, KRT2, ABCB6, ASAP1, CNOT7, DST, RUFY1, DBR1, TLN2, EXOC2, RPL26L1, CDC42, IFIH1, TRIM38, HNRNPR, KRT5, ACTR3, SRP19, BTF3L4, UBR2, PKLR, CARS1, UBR4, PRKAR2B, SERBP1, NMI, EPS15, TOM1, PRDX1, CNOT2, CLINT1, PSMB1, VPS26B, RDX, CIT, RPS15A, RIOK3, RBMS1, RAB6A, YWHAQ, RAB5C, RPL7, AARS1, MYL6, CYB5R3, PABPC4, HNRNPAB, DIP2B, ILF2, SEPHS1, THUMPD3, EXOC6B, AP1B1, PFKM, WNK4, EIF2B3, DNAJA1, EHD4, UBE2V2, GCLM, STRAP, DCAF8, TRIM25, NME2, SLC4A1, HDAC6, GLG1, PSMB7, EXOC4, PABPN1, RPL35A, FOCAD, CAP2, GSPT1, HNRNPL, AHSA1, CAPZB, TUFM, PSMD6, TPI1, LSM14A, AGFG1, ZC3HAV1, HSPA9, VPS35, DBNL, DUT, RPS28, SF3B4, PACSIN2, ACIN1, SNRPD3, SKIC3, XPO7, ARHGAP4, SRP68, FN3K, NFX1, KRT14, HNRNPU, HSPA4, HSPA2, YARS1, METAP1, SRP72, RPL18, DDX39B, CAD, KIF20B, ATP6V1A, EPRS1, GTPBP1, RAB18, DDX6, HSD17B10, TXN, NCAPH, AHCY, EPS15L1, IQGAP1, RANBP1, PTBP2, TARBP2, SYT11, EHD3, MAP4, PPIL4, RPL12, USO1, CLTC, PACS1, PSMA3, DHX30, ARCN1, NAA10, GCLC, NAA30, NECAP2, RBM4, RPL22, RPS21, KRT16, CLASP2, TRIM58, ALDH1A1, KRT1, DHX57, ARHGEF2, METAP2, IFI35, CCT2, SNRNP200, VPS11, DYNLL2, MYL1, GPX1, DHX15, RFESD, IARS1, PSME1, CCT8, CA2, TOM1L1, EMILIN1, NAP1L4, GIT2, CA1, RPS24, NPM1, PRKAR2A, DNAJB4, CLTB, HSPD1, IPO4, OTUD6B, EIF5A, RPL5, RICTOR, TKT, EPB41, NMT1, STK26, CAND1, RPL22L1, CORO1C, EIF4H, EIF4B, PPFIA2, FABP5, LAMB1, KRT3, RUVBL1, C11orf68, PSMA1, YWHAB, FLNA, IFRD2, BMP2K, MSN, CDV3, ASCC2, PLCL2, DTD1, DDX1, GAPVD1, RPS16, RAB11B, DDX17, PABPC1L, VCP, KATNA1, SYNJ1, NAP1L1, CLTA, PPID, BLMH, COPS3, CIAO1, RPS25, UBAP2L, FXR2, RAB1A, RACK1, SF3B2, CWF19L1, REPS1, BSG, ZNFX1, YWHAE, MDH2, KATNB1, PIK3C3, PSMB4, DXO, PCNA, HSPA8, VCL, RPS14, RAB14, CNOT3, ARF4, PGAM2, DARS1, ACLY, ADD1, CELF1, EIF2B1, STAU1, SRSF7, ACTR1A, SNF8, SYPL1, FARSB, RPS6KA1, GBP1, PARP12, DCAF7, EEF1G, TNRC6B, HSPA5, RPL26, DCUN1D1, RPIA, TIA1, UBE2O, DNAJA4, KRT75, AQP1, SKIC8, PRDX4, PABPC1L2B, PRDX3, OAS3, GNL1, PSMD4, RPS23, KIF2A, RNASEH2B, ATP6V1G1, LARS1, VPS13C, ALDOA, TMCC2, LAMC1, HNRNPDL, SETD3, NCAPG, DDB1, RPS12, BZW2, BPGM, NCAPD3, SLC16A10, PSMA6, PURB, DICER1, MTHFD1, EXOSC8, RPL14, CPOX, TAGLN2, DNAAF10, RAB5B, USP15, PGD, DNAJA2, STMN1, THTPA, PDCD6IP, CMPK2, FAM120A, PURA, KRT13, CKM, YWHAH, PSMB6, NCAPD2, EEF1E1, PDCD6, DERA, CNOT10, EXOSC7, PBDC1, MYCBP2, USP10, ASCC3, GLUL, ILF3, LSM12, RPL35, ABI1, LAMTOR1, RPL27A, PDCD4, STIP1, GEMIN2, CCDC9, LAMA4, RPS9, PCBP3, MYO18A, USP9X, PLEKHF2, FECH, GSTO1, ITSN1, BNIP3L, CCT6A, TF, VTA1, ZNF326, RAB21, HSPE1, MIF, DNAJB2, ARL8B, DENR, ATP6V1E1, ENO3, DDX3X, VCPIP1, EIF2S3, CHMP3, CNBP, MAPRE1, EGLN1, ATP5F1B, TRIM10, BANF1, EXOC1, ALDH18A1, RPS3, LSM5, EXOSC4, ABCE1, PSMA8, RPL11, FAU, AIMP1, EIF4A2, SKP1, RPL6, HMBS, RPS29, MITD1, HBS1L, HSPA14, RPL19, BTK, RAB15, HYPK, BTF3, G3BP2, PA2G4, PWP1, UROD, UBE2M, TFRC, DHX29, NAA50, PPP5C, CAT, SNCA, BLVRB, STMN2, HSPG2, TNPO3, PFKP, GCN1, PTPN6, TJP1, ELAVL1, IDH1, GNAI2, TPT1, RNF10, DGKA, LGALS9, HNRNPH3, ZC3H7A, MTOR, ATP6V0A1, HNRNPF, CAMP, TIAL1, ALOX15, SPTA1, PSMB5, ISG15, CUL3, THG1L, VAMP3, IDH2, ADISSP, LANCL2, PELO, PIN4, LYZ, TUT7, PARK7, RPS7, DRG1, PGAM1, DCAF12, ATP6V0D1, LAMB2, NCAPH2, STX12, PABPC1, ENO1, RPS4X, PSMC2, TXNRD2, EIF3M, PRRC2A, CCT3, DDX20, PCMT1, CUBN, NUFIP2, TRAF3IP3, RPL3, KIF2C, RRM1, PPP2R1A, CAPRIN1, ADD2, IPO5, BAG6, PTBP3, RPLP2, LARP1, EIF4G2, PRDX6, CSDE1, PDAP1, FN1, MAPRE2, S100A8, KRT19, PLEKHF1, MIB1, RPL29, RPLP0, ABTB1, SFPQ, DHX9, TRIP4, PEF1, HNRNPD, MAPKAP1, GRWD1, PPA1, RAB5A, TCF25, RUVBL2, LDHB, PRPS1, EXOSC1, EXOSC5, GEMIN5, ACYP1, FRYL, TFCP2, LCN2, RPS17, LAMTOR5
Column: elife-66369-supp2.xls-COMPARE_S46-Unnamed_59; elife-66369-supp2.xls-Statistics_S46-Unnamed_67

Paper: PMC8172242
